Paper: PMC11144329
Source: Rummagene, which extracts columns of genes from supplementary tables. Genes are given as human symbols even where the study used another organism, and not in the table's order.

Column: 12885_2024_12428_MOESM7_ESM.xlsx-WGCNA_PPI_update-Unnamed_2
Genes (74): AASS, ABAT, ABCA6, ABCB4, ABCC6, ABCC9, ACADSB, ACSL1, ACSM2A, ACSM5, ADH1B, ALDH5A1, ALDH6A1, ASPDH, AURKB, AZGP1, BMERB1, CAT, CDC20, CEP55, CES2, CKS2, CLIC1, COL9A2, CPN2, CYP4F3, CYP8B1, DCAF13, DEPDC1B, DHTKD1, DMGDH, DNM1, DSCC1, EHHADH, EPHX2, ETFDH, ETNPPL, F11, FMO4, G6PD, GHR, HAO1, HMGA1, HSD17B4, KIF2C, MPDZ, MYBL2, NDRG1, NR1I2, P3H4, PAFAH1B3, PCK2, PDK4, PEX11G, PGRMC1, PKM, PLXNA1, PRR11, RECQL4, SCP2, SLC27A5, SLC38A4, SLC46A3, SLC52A2, SLC6A1, SLCO2B1, TAT, TLCD4, TMSB10, TRIP13, TTC36, TTLL4, YWHAZ, ZNF296
